Gene lists read by software from the paper's tables and supplementary files (Rummagene). Names were converted to human gene symbols, whatever the organism studied; row order is not kept.

Genes (49): BPIFB1, CNFN, SFTA2, FMO2, CRISP2, CRCT1, CRNN, TMPRSS11B, MAL, SPRR3, AIM2, KLK11, CYSRT1, SPINK5, CLIC3, CIMAP2, TPRG1, RDH12, ZG16B, CTHRC1, SBSN, SOSTDC1, TCN1, KRT4, ZBED2, GREM1, SLURP1, S100A12, PRSS27, KLK12, TFF3, KRTDAP, RHCG, SCNN1B, FCGBP, CRISP3, UPK1A, RPTN, BBOX1, KRT1, CLCA4, ENDOU, MMP12, FAM3D, ALOX12, LCE3D, KRT13, ZIC2, SPINK7
Column: 12935_2019_852_MOESM2_ESM.txt--id; 12935_2019_852_MOESM1_ESM.txt--logFC
Caption: employed to determine differentially expressed genes (DEGs) with screening criteria of |LogFoldChange| higher than **2**  Additional file 2. Gene expression of top 50 genes

Paper: PMC6533679
